Paper: PMC6488577 (part 5 of 5)
Gene lists read by software from the paper's tables and supplementary files (Rummagene). Names were converted to human gene symbols, whatever the organism studied; row order is not kept.

Column: 41598_2019_43010_MOESM2_ESM.xlsx-Proteingroups_MBD3_pos-Gene_names
Caption: Dataset 1
Genes (1634): BAZ1B PAX6 DNTTIP1 NCAPD3 RALY RRP7A CDK5RAP1 SART1 MACROD1 ZFR TFAM RPL31 KLK7 EIF5B RUVBL2 WDR33 FILIP1 PIAS2 NUP35 MYL6 FHL3 RBM25 KNL1 CDC73 LRTM3 UHRF2 RPL37A PPA1 KHDRBS1 XPO1 PDCD11 KLF5 RBBP6 MDC1 ZNF48 NUDT5 MBD4 KARS1 CS KLHDC8B SH3GL1 CBX4 CSNK2A2 SPOUT1 VDAC2 URB1 CHAF1A ANAPC2 POLR1F WDR82 KPNA1 FLAD1 HCFC1 FTSJ3 STRAP DHCR7 CBX1 TGM5 WDR3 CTSD CAMK2D ACTR3 TRIP12 KRT9 WARS1 POLDIP3 LASP1 EWSR1 HNRNPC PHF5A DHX38 ZNF18 CKAP5 MRPS14 TOLLIP SMOC1 CAT ZCCHC10 TACSTD2 HSPA2 RBM28 ATAD3A FOXC2 DLST EXOSC6 MRPS9 PAK4 RREB1 DARS1 RNF20 MTREX CPNE7 ZNF598 LMX1B YWHAQ GANAB TAF10 CYB5R2 MRTFB TIA1 CDK2 TKT PTTG1 BOD1L1 UBE2S SAFB DDX17 MTA3 MTCL1 RPLP1 GBA1 ZBED1 KDM2A EEF1D VAT1 GTPBP4 MRPS22 GOT2 S100A16 ATAD5 TP53BP1 SF3B1 DLGAP5 WDR36 CALR CDYL S100A11 SUPT5H GNB1L SRSF1 CDKN2AIP RPL11 SPTBN2 RPP30 GCAT FOXF2 FBL TECR FBXO38 TMC6 PCBP1 ATP5F1C CKAP4 SAC3D1 CPNE3 GLTP DSTN TUFM CASK SLC25A13 YBX1 ZBTB7B SPEN CAVIN1 RPL15 ACTR1A NOL6 HNRNPAB SLIRP NIBAN2 PSMB5 ELF2 PHB1 SRSF6 NLE1 PDIA3 RBM42 TPI1 RCC2 FOS DNPEP SAP30BP FLYWCH2 KLF16 MAP4 DIS3 UTP20 IQGAP1 HADHB WDR25 ALOX12B TAGLN2 SMC4 PTRH1 PKP3 PSMD4 XRCC6 SMU1 LPL NOP58 SRP68 RPL32 ZSCAN26 CASP14 TFB1M KIN KIF2A SERPINH1 CCNL1 EHMT1 TOP1MT SORBS3 TSLIG3A GPATCH8 HSP90AB1 INTS7 NAB1 NCBP1 EEF1G RBBP7 MYPN EP400 GLUD1 LAS1L DDX21 PSMD3 MAL2 SMARCC2 TUBB8 NONO LMNA RPF2 RMI2 EYA4 PTBP3 TGM1 CBX5 LGALS7 NACA COIL SALL4 RPS18 SNRPF ZNF384 SIX2 PRPF31 GTSE1 HLTF PSIP1 CACNB3 SEC24C SUPT16H TAF8 GTF3C5 RPS8 KRT78 SLC7A5 ASPRV1 SH3PXD2B SYNPO GATA6 NCOR2 NUDT16L1 SRBD1 CCAR2 PA2G4 DCAF7 RAB25 H1-10 FYTTD1 RPL34 KRT6C ATF7 RPL17 CUX1 ALDH16A1 MKI67 KRT18 SKP1 TXLNG CPSF7 LIFR CUL3 NSD1 FXR1 WFDC5 CORO2A KPLCE KRT6A PABPN1 SPRR1B RAI1 TSHZ2 MEPCE NSD2 KRT2 CEBPZ EVPL CDC6 NAP1L1 PSMB1 SMARCD1 RPUSD3 ZCCHC17 MVB12A GSTP1 CLK1 ALDOC TOP2A MIS12 CHTOP RBX1 RFC5 DCTN2 HMBOX1 UBA52 CHD4 THAP11 EIF4A3 CHMP1A FMR1 SDHB DECR2 MRPL23 RPL9 HSPB1 PFN2 CAPZA1 SMARCE1 CNN2 UBAP2L FLYWCH1 NARS1 ZGPAT ATP5F1B DHX8 EIF3F RPS11 PSME3 AMMECR1 KRR1 FGF2 CPO HNRNPF TMA16 SLURP1 RAI14 RIF1 SMARCB1 OGDH MTHFD1L HMG20B TUBA4A TBC1D1 IGFBP7 NOL7 NUP98 POLR2E ASB7 PLK1 NSUN3 CYCS ACTR8 EHMT2 RAB14 ACTR1B ALDH2 SRP14 ZZZ3 RFC3 POLR1A SERPINB8 BCLAF1 EIF2AK2 LTF NPM3 CACTIN RECQL GTF2I PFKM IL1RN CPS1 UBR1 NOM1 CLIC3 RBM15B TCF25 FAM111B ZBTB9 GRHPR ARF5 FAM120A PITX1 XRN1 BUB3 CD2BP2 AIMP2 DSC3 KHSRP INO80 ANXA9 DBNL PINX1 MRPS11 TDP2 CALHM4 RNF114 LARP7 LIG3 EIF4A1 TEDC1 PEBP1 RPS21 PHF3 DDX59 LAMB3 SF3B4 YTHDC2 PTK2B MCM7 VKORC1 SORBS2 CSTA METAP2 GPI USP10 BOP1 UQCRC1 RPL36AL SPINDOC NCCRP1 DNMT1 KRI1 KHDRBS3 RANGAP1 THOC1 HCCS KIF18B WDR5 MDH1 TWF1 KPNB1 CALML5 CCNT1 RTRAF EPRS1 PSMA1 ACTN4 SHPRH LRPPRC GPD2 FAM120B BMS1 URB2 CIBAR2 CSTF1 DEK MTA2 TSG101 EML2 NOP2 OPA1 POP7 GPR25 RPS3A RPS15 KIF4A RPL28 DHX36 LIN7C AATF LUZP1 NUP153 DKC1 KRT76 DLG1 PREP HNRNPA3 RCC1 CSNK1A1 MBNL1 ZC3H14 KIAA0825 FBXO3 MSH2 RPS6KA4 PLIN3 PSMA5 CSRP1 KLF4 P4HB C1QBP LENG8 ALKBH4 EED RTF2 CALD1 TRIM28 DDX46 A2ML1 AHCY GTF3C3 FSCN1 PRDX1 ZC3HAV1 MICU1 NR4A3 PACSIN3 SLC4A7 RPL4 RBM26 CABIN1 NUFIP2 RPL13 TARS2 PIAS4 AZGP1 VRK3 ABCF1 TMEM209 MOCOS SH3GLB2 EMC10 BBOX1 SEC24A DDX39A BOLA2 RBBP5 GIGYF2 LYPLA2 FANCI PANX2 HOXB9 PRP4K GNL3L KNOP1 CCDC40 ZNF595 RPS20 ZNF579 CAPG GNL2 RBM34 PRPF19 CPSF1 NTHL1 RAVER1 PRR12 SMAD4 GCLM CLTC CPSF6 TICRR NFKB1 XRCC5 ANXA1 RPRD1B CIZ1 LYZ CMAS PRDX5 RAE1 IDH2 SGO2 ACAD9 DNAJC2 HDLBP HRNR SERPINB12 SERPINB5 VIM CBX8 PRPF38A RBM3 GC WAPL HSD17B4 SNRNP70 SNW1 YWHAZ RPS4X GTF2IRD1 PXN DST XPO7 RCOR1 IVL ALDOA FABP7 POLR1G DNAJC9 NOSIP KPNA2 MAP7 SIN3A STAT3 GSN UBA1 GRB2 RING1 AZI2 SDR16C5 NT5DC2 CSNK1D PPP1CA ORC2 QSER1 IMMT DDX49 CALML3 C1orf116 ALYREF PARN LRCH2 ZNF512B CPT1A SP110 FRG1 ENY2 ALAD SIRT7 LGALSL RPS27L MLF2 CDC20 DDB1 RRM1 SENP3 DLD PFN1 HNRNPD NPM1 PAK5 CAD SF3B3 BARD1 PATZ1 ILF2 RRP15 PRDX4 SIX4 AHNAK2 RPS3 ZNF629 BAIAP2L1 CELF1 TRIM24 TCOF1 NEU2 RPL10 NFIA SPATS2L CDC42 SND1 SENP2 ANXA7 CNBP MSH3 POLR2A IPO5 CSF2RB NPEPPS KRT14 IDH1 SRP72 RSL24D1 MRE11 UBN2 GSTM3 ARID1B CAND1 SLC25A1 ARB2A RPL36 KANSL2 TFAP4 SF3B6 RCL1 PPIB UQCRC2 ATOX1 ECH1 SNRPC ARHGAP11A CTSV HNRNPK ALDH9A1 EIF3L AHNAK SNX6 ZNF740 PLCB4 BANF1 NOC3L ALDH18A1 ZC3H15 BAG5 ZBTB14 ESCO2 NFRKB NUP210 C1orf174 PSMB4 MAPK1IP1L ZBTB40 RRP1B ERAL1 EXOSC2 CAPN1 ASH2L SHTN1 RWDD2B DDX23 NUP155 OGT FIZ1 ZNF618 CAV1 TSR1 ARGLU1 MDH2 NOP16 RBM17 TCERG1 MCCC2 ZNF281 HSD17B10 TRIP13 ACTR2 SNRPE SEC23A TPT1 PRPF6 POLR2H TARDBP RAN RPS14 ABCD3 NBN SMCHD1 TGIF1 ABI3 FAT1 BLM RPS9 CLU HEXB PRKDC PSMA2 SPTBN1 GSDMA SRSF8 CAPZA2 EZH2 ZC3H18 UPP1 ANAPC7 PBRM1 PSMB3 CTNNA1 MSH5 BAG2 THOC5 YAF2 PTPN11 FAM76B DDX42 DDX1 FADS1 HACL2 WAC RAD23B FNBP4 WDR74 TK1 PPIL1 FUS ZNF35 RNF214 PCYOX1 KAT8 KRT8 PPIL2 ZSCAN21 SLC2A1 TOP1 AFAP1 LMO7 MCM5 SLC22A23 PWP2 MIF PRRC2C RFC2 TFCP2 RPL27 DDX51 ZNF207 EMD DEPDC1B G3BP2 PPP1R10 ACTG1 PSMC2 YTHDF1 PELO GSK3B THOC3 MBD3 EEF1A2 SRSF7 BPTF NOLC1 SQOR GPR142 SEC23B SLC25A11 PCMT1 NFX1 CDCA2 TOPBP1 DENR GLO1 NAPA EPS8L1 SMNDC1 ELOC ACADVL RPS24 PAFAH1B1 PLPBP LUC7L DCD C12orf57 ZBED4 S100A14 ANXA11 FN3KRP RSL1D1 BRD7 SDHA SMC2 DSG1 DMKN ISG20L2 SMARCC1 SUGP2 ZC3HAV1L NDUFS1 PPP2R1A ZNF664 NAT10 ZMYND8 CCT8 POLRMT ATIC RBPJ TBL1XR1 ARHGAP21 PDS5B FARSB ABCF2 SELENBP1 ADAR MDN1 MRGBP VRK2 HIRA RBAK FLG2 LCK PCNA SETX RAD21 G6PD ATP5F1A KLK10 TOE1 COL8A1 CSRP2 PHF6 PCDHA12 MSL3 LRWD1 CHAF1B PRRC2A PCOLCE SPRR1A SRSF10 PNO1 DHX37 SNRPD2 CYC1 PEPD INVS FASN MSRB2 MEN1 FUBP3 PLEKHA2 ZFC3H1 CHRAC1 DHX33 MTHFD1 RPS23 PITPNA EXOSC7 RNF168 GNL3 RRP12 MISP CSE1L CALU LONP1 PFDN2 XRN2 DYNC1H1 CSNK1E BCAS2 CDK2AP1 RMI1 PABPC1 SERPINB3 HDGF ZNF346 BUD13 CHD8 CTCF FLG MPG KPRP GATAD2A RACGAP1 RPL21 HELLS CCT3 RSAD1 ZNF592 SNRPA1 SERPINA12 ELAVL1 HAT1 PEF1 GART ORC6 POGZ SH3BP4 MYBBP1A TAF6L PSMC3IP ZBTB35 GTPBP2 DPF2 SMARCA1 TOP2B NIPBL MLH1 RAB10 ERH ATPSCKMT RPL29 EIF3I NTMT1 POF1B KDM1A SMC3 FAU SLBP GTF2H3 MAB21L4 NSD3 MYNN KMT2D DIDO1 JUP WIZ PPL BAZ1A SFPQ ZNF460 STAT1 RFC4 NUTF2 LUC7L2 CFAP20 PABPC4 ZBTB20 SBSN U2SURP PALLD NEDD1 RPL38 RPL22 SRP19 CPM PNN ZNF691 CHD7 GPT SPTY2D1 CRIP2 PALM2AKAP2 PLD3 ZNF217 XPC PHF12 FUBP1 DHX30 NIT2 EPN2 TRIM29 LGALS3 SRPRB DDX31 NDRG2 ZBTB1 HPRT1 RNPS1 PTPRM MARCKS DPYSL2 RAB8A SAP30 CANX OGFR SPINK5 LGALS1 NHERF2 RARS1 MRPS23 FIP1L1 PSPC1 TBL2 PRPF40A NKX2-5 NFIB PRC1 GATAD1 C15orf40 ENO1 SAP130 NOL9 TRRAP SMAP1 IDE SMARCA5 RAB21 TREX2 CBX3 PDS5A ARPC2 DDX18 HOXC10 CARD14 RANBP2 RNF213 KIF2C FOXL2 GTF3C4 TALDO1 SUPT4H1 FBXO31 EIF6 APOBEC3C SHQ1 ECM1 RNMT TRMT1L PLEC DHX9 PCBP2 RPL18A GFPT1 MED4 RPL30 HMGCS1 SPTAN1 CHD1 SH3D19 PSMC5 MYH14 ACTR6 TXN RPL5 TGM3 DUSP12 COASY TUBA1B AIMP1 NHP2 MAZ BRD8 CCT6A CNP LBR JUND SRRT KIF20A MYSM1 CWC15 PTGS1 TCP1 CPSF4 PIAS3 SOD1 VPS28 VPS72 THOC6 ARFGAP3 UHRF1 MAPK1 ZMYM3 AHCTF1 PDCD2L MTA1 LAP3 RUVBL1 ADNP EXOSC5 AMMECR1L KLK5 RPL18 SCML2 MRPL22 SMURF2 LIMCH1 TAF15 CCT4 YRDC DDX27 KRT15 KRT80 NAXE PAICS CCT7 IFNE TCF12 TIMM50 NACC1 CHAMP1 MRPS12 ZNF609 HDAC1 ZNF326 LYAR THOC2 RPS29 PKP1 HSPA1B EXOSC1 DRG1 ILF3 PIH1D2 RTCB SRSF9 SRFBP1 HNRNPDL POLR2B TBL3 ACAT2 SLC3A2 RPS28 PCID2 PSMD14 CTNNB1 ELOVL4 TPR CLASRP SIN3B H1-5 PFKP SYNCRIP EXO1 CFL1 DBN1 BCL7C RAB2A TFRC SCRIB EBNA1BP2 SAFB2 SMARCA4 YOD1 UBTF PPIA S100A8 ARHGEF39 PPM1D RPL8 MRPL44 DAXX SON YTHDF2 PRPF8 HNRNPH2 KRT19 BEND3 MACF1 PLCB3 TRIR BCAP31 UBE2M DIAPH3 PIP CENPF RAB7A BASP1 SNU13 PPIH MFAP1 PAPSS2 H1-2 RPL35A RACK1 ARL15 PARS2 TUBB HK1 DDX54 TUBB3 ZNF638 GAPDH PPAN ARID2 THRAP3 ATP5PO TSLIG3B KRT5 LSM12 RPL7 HIP1R QKI LARP4 PAWR GPATCH4 LMNB2 HNRNPL U2AF1 HNRNPA0 GGCT RAB5C ME1 RPS19 DUT NAGK PPP1CC RNASE7 VDAC1 RBMX2 CHD3 FTSJ1 USP36 MTCH2 NFATC3 SF3B5 MRPL39 NUP133 TGM4 SMARCA2 RPL10A CDC27 DDOST RBBP4 ATRX CTBP2 RAB18 S100A9 DDX52 KIF23 DDAH2 ZNF121 CD226 VPS13D FABP5 FN3K TNPO1 LANCL2 NFIC CPSF2 SACK1H BLMH AKAP17A ATP2A2 PHB2 ATP11B ZNF687 RPLP2 GOLGA2 NEK6 SULT2B1 SRPRA POP1 CEBPB COL5A1 USP48 C8orf33 DDX24 MZT1 CPA4 SCEL MPP7 TTK ACOX1 CCT2 RNGTT BRD4 CAP1 PDIA6 ITGB1 EXOSC4 KIF22 CCAR1 RPS19BP1 LANCL1 SERPINB2 SEC61G RBM15 CCNK MTPAP PARP1 SF3A1 CERS2 ACSL3 CEP44 ZRANB2 SP140 DNAJA2 PPP1CB ZKSCAN1 FXR2 IFI16 YEATS4 DHX15 ARG1 HSDL2 MCTS1 ITCH RPS13 TIAL1 RBM22 HOXC5 SLC25A10 PPIG GATAD2B UBP1 TUBGCP3 CLIC1 KRT16 KMT2B CNN3 CEP55 RPL19 SREK1IP1 SNRNP200 RPN1 FBXO22 SPATS2 CRNN ADA MAP7D3 CGGBP1 NDUFA8 IFT74 RMP64 AHDC1 PAXX SAP18 RPS12 SSRP1 AIP KRT1 TCEA2 POLR1B RPL14 POLR1E RPL12 TRMT2A GMPS MSL1 RPS6 CMTR1 WDR18 POLDIP2 ARPC1A USP5 DNAH8 MARK3 FH KRT23 NFKB2 CHERP ZKSCAN4 PDLIM7 SRRM1 CHORDC1 WDR75 UBAP2 CAPRIN1 SPIN1 PDCD6 EPPK1 VARS1 MAT2A PTBP1 HSPA5 ALKBH5 COBL MYH9 RPL6 PELP1 LLPH HMOX1 PLS3 DROSHA GPX4 KRT13 WDR1 ZKSCAN8 ANLN TEX10 KTN1 CLK3 SFN SPRR2F CCDC77 GTF3C2 PDE12 HSPA8 C18orf21 TUBB4A VCL SLTM ZNF644 CCDC42 DSC1 SF3A2 UQCRH TOPAZ1 U2AF2 MRPL3 FKBP4 RPL23A PCF11 RBM6 PHRF1 HNRNPA2B1 DNAH12 CDA PIGR SNRPD3 ZNF260 HP1BP3 MND1 CAPZB MRPL49 GPC1 AURKB HNRNPH3 ERBB2 SENP1 EXOSC9 GAR1 ZNF24 ALB JUNB MACROH2A1 KPNA4 CKB SF3A3 POP4 PSMA3 LRRCC1 RPS5 ZCCHC8 TUBB6 GAN MRPL33 NABP2 RRS1 POLR1C SORD TMED9 NSUN2 PGK1 ALDH7A1 SEC24B RRP8 ACAT1 UTP18 EIF4B TRPS1 EEF2 SSR4 MROH2B SIRT6 PUF60 RABEP1 CBR1 NSF RNF2 ATP6V1A ARNT GDI2 TAF4 LDHA LMNB1 DOP1B ARPC3 CDC5L HSPD1 TTF2 YWHAG RAD50 PRDX2 WDR76 PARK7 CORO1C RBM8A CENATAC EHBP1L1 NPAT HNRNPUL1 HAL HNRNPH1 TTF1 DMAP1 LY6G6C PPHLN1 CHEK1 MSRB3 AKAP8L SNRPD1 PRDX3 NUSAP1 ANKLE2 PRDX6 ZNF219 ROCK2 BRCA1 SET RPS25 GLRX RBM4 CCNL2 CSTB PSMB8 CLPTM1L ZNF8 LEMD3 CNOT12 LRRC59 LIMA1 SENP6 C1orf35 HDAC2 KMT2A RRBP1 RPL23 RIOX2 RPS16 NSUN5 CIRBP DCUN1D5 TEKT1 CCDC13 RBM14 PALB2 KRT7 UIMC1 PLAA BBX MRPL15 DUSP11 NUP160 WNK1 TASOR ABI1 PSMC4 HSPA9 PLRG1 SLC25A3 CRKL VEZF1 RO60 CTPS1 RNF169 RB1CC1 GPC6 PPME1 DDX41 TIMM13 USP7 ZMYM2 RPRD2 PCLAF KIF14 GNPNAT1 NUCLEOLIN YWHAB ZNF768 CARS1 PPP1R12A ZC3H11A RBM33 TADA1 ENDOU TRIM25 BABAM1 MORF4L1 GTPBP1 SF1 IMPDH2 EXOSC10 ANKRD11 FDPS CST6 NOP56 KRT4 NUP93 RNH1 SHC1 LRRC1 TUBA1C DNM2 HTATSF1 FAM117B USP3 AFG2A PHF10 KIFC1 MYO3B PSMA6 KRT10 ZBTB7A DNAJC10 TMEM109 STK38L SLC25A5 ZFP64 AURKA TMPO RPL24 HNRNPM XXYLT1
